Gene lists read by software from the paper's tables and supplementary files (Rummagene). Names were converted to human gene symbols, whatever the organism studied; row order is not kept.

Genes (18): AKT1, APC, ATM, BRAF, CTNNB1, EIF1AX, GNAS, HRAS, KRAS, NRAS, PIK3CA, PTEN, RET, TERT, TG, TP53, TSHR, TTN
Column: sj-pdf-1-imr-10.1177_03000605241233166.pdf-0-Gene

Genes (6): ALK, BRAF, NTRK1, NTRK3, PPARG, RET
Column: sj-pdf-1-imr-10.1177_03000605241233166.pdf-1-Gene

Genes (6): AKAP9, CCDC6, EML4, ETV6, PAX8, TPR
Column: sj-pdf-1-imr-10.1177_03000605241233166.pdf-1-Partner_Gene

Paper: PMC10924567
